Paper: PMC9445361 (part 2 of 2)
Gene lists read by software from the paper's tables and supplementary files (Rummagene). Names were converted to human gene symbols, whatever the organism studied; row order is not kept.

Column: Table_6.xlsx-COAD-gene
Caption: Click here for additional data file
Genes (21): ADIPOQ, C6orf15, CASQ2, CIDEA, FABP4, H2AC14, H2BC3, H3C2, H4C13, H4C3, H4C4, HTR2C, IVL, MAGEA12, MAGEA6, MORN5, PLIN4, PROK1, REG1B, TAS2R30, TRARG1

Column: Table_6.xlsx-HNSC-gene
Caption: Click here for additional data file
Genes (43): ACTA1, COX6A2, CSH2, CSRP3, CTCFL, DCAF4L2, DDX25, DRGX, FABP4, FEZF2, GBX1, IL17REL, KASH5, KRT24, LHFPL4, LMOD3, MAGEB1, MAGEC1, MAJIN, MB, MUSTN1, MYL2, MYL3, NEFH, NKX6-3, PNMA5, SCGB2A2, SERPINA12, SHCBP1L, SLC5A7, SLN, SMC1B, SOX14, SYCP2, TAF7L, TCAP, TGIF2LX, TNNC1, TNNC2, TNNI2, WIF1, ZIC3, ZPBP2

Column: Table_6.xlsx-KIRC-gene
Caption: Click here for additional data file
Genes (217): ACTL8, ADAM7, AHSG, AKR1B10, ANGPTL8, ANKFN1, ANKRD18B, ANKRD60, ANXA8, APCDD1L, APCS, APOA4, APOC3, AQP6, ATP2B3, ATP6V0A4, ATP6V0D2, ATP6V1B1, ATP6V1G3, BARX1, BSND, C10orf71, C10orf90, C11orf86, C20orf141, C6orf141, CALY, CASP14, CCN5, CD79A, CDH15, CDHR4, CHAT, CIBAR2, CIDEC, CLCNKB, CLDN8, CLMP, CNMD, COL7A1, CPA4, CPN2, CPNE7, CRABP1, CSN3, CST2, CT45A10, CTSE, CWH43, CXCL13, DMBX1, DMRT2, DMRT3, DQX1, EDN3, EPS8L3, ERVV-2, F2, FCRL4, FCRL5, FDCSP, FETUB, FGA, FOXB1, FOXI1, GABRG2, GALP, GAS2L2, GATA4, GCGR, GCKR, GGT6, GJB4, GJB6, GOLGA6L2, GPR15LG, GPRC6A, GRHL2, GUCA1C, HAO1, HEPACAM2, HHATL, HMGA2, HOXB13, HP, HPR, HS3ST3A1, HS6ST3, IGF2BP3, IGFBP1, IGFN1, IGLL5, IL20RB, IL22RA2, IL6, INHBE, ITIH1, ITPKA, IVL, KERA, KLF17, KLK1, KLK11, KLK15, KLK3, KLK4, KREMEN2, KRT25, KRT34, KRT39, KRT78, KRTAP2-3, KRTAP5-8, LBP, LHX2, LHX3, LHX9, LIN28B, LRRC52, LUZP4, MAGEA4, MAGEB2, MAGEC2, MELTF, MMP12, MMP13, MMP27, MTTP, MUC13, MUC17, MYBL2, MZB1, NEUROD4, NIPAL4, NKX2-2, NKX2-5, NKX2-8, NMRK2, NR0B2, NUPR2, NXPH2, ODAM, ONECUT2, OR4C6, ORM1, OTX1, PADI3, PAEP, PAGE1, PAGE2, PANX2, PASD1, PDCL2, PI3, PIP, PLA2G2A, PLA2G4F, POU2AF1, PPP2R2C, PRAC2, PRKCG, PRSS3, PTPRH, PVALB, RAB25, REG3A, REG3G, RHBG, RHCG, RTL1, RTP3, RUFY4, S100G, SAA1, SAA2, SAA2-SAA4, SAA4, SACK1A, SBSN, SCNN1G, SFTPB, SLAMF9, SLC18A3, SLC26A7, SLC38A5, SLC4A1, SLN, SOX1, SP9, SPANXB1, SSX1, STAC2, STXBP5L, SYT10, TAC3, TBX5, TCEAL2, TCN1, TERT, TEX19, TMEM213, TMPRSS11E, TNNT1, TRIM50, UBE2C, UCN2, UGT1A10, UMOD, UNC93A, WFDC5, ZAN, ZIC1, ZIC2, ZIC4, ZIC5, ZNF280A, ZP1

Column: Table_6.xlsx-KIRP-gene
Caption: Click here for additional data file
Genes (192): ADAM7, ADAMTS20, ADGRD2, ALDH3B2, ALDOB, ANKRD30B, ANXA8, APCS, AQP2, ARL14, ASPM, B4GALNT4, BRDT, BSND, C1orf94, C20orf141, C8orf74, CA9, CACNA1S, CASP14, CCDC177, CDC25C, CDCA2, CDH7, CEACAM5, CENPF, CHAT, CHP2, CIDEA, CKAP2L, CLCA2, CLDN8, CNBD1, CP, CPLX2, CREB3L3, CRP, CSAG1, CSTL1, CTXN3, CXCL13, CYP4F8, DEPDC1, DHRS2, DKK4, DMRT1, DMRT3, EN1, ERN2, FAM25A, FCRL4, FDCSP, FETUB, FGL1, FIBCD1, FOXA1, FOXA2, FOXF2, FOXI3, FSTL5, FXYD4, GABRG2, GAGE1, GATA4, GIP, GJB5, GNG4, GPR87, GPX2, GTSF1L, HAPLN1, HHIPL2, HJURP, HOXD13, HP, IGF2BP3, IGFL1, IGLON5, IL22RA2, IL36B, IL40, INA, ISL1, KCNJ1, KCNK12, KIF14, KIF18B, KIF20A, KIF4A, KLK1, KLK10, KLK11, KLK2, KLK3, KLK8, KRT16, KRT20, KRT78, KRTAP4-1, LBP, LCN15, LDLRAD1, LHX8, LMO1, MAGEA1, MAGEA11, MAGEA12, MAGEA3, MAGEA6, MAGEC1, MAGEC2, MGAT5B, MROH2A, MS4A15, MS4A8, MYBL2, MYH6, NCCRP1, NEB, NMRK2, NPPB, OLFM4, OTX1, PADI3, PAEP, PAGE1, PAGE2, PASD1, PLA2G2F, PLD5, PLEKHS1, POTEC, PREX2, PROM2, PRSS3, PRSS38, PSCA, RAX, RDH8, RRM2, RTL1, RYR2, S100A7, SACK1A, SCNN1G, SDR16C5, SERPINB3, SERPINB4, SHOX2, SLC30A10, SLC30A3, SLC6A11, SLC6A14, SLITRK6, SMPX, SOX1, SP9, SPATA3, SPINK1, SST, STMN2, STRA6, TBX20, TBX4, TCN1, TERT, TFF1, TLX3, TMEM213, TMEM40, TMOD1, TNNT1, TOP2A, TPTE, TRIML2, TSLP, TTC6, TTR, UBE2C, UGT1A1, UGT1A10, UGT1A8, UPK1A, UPK2, UTS2R, VAX1, XPNPEP2, ZIC2, ZIC3, ZIC5, ZNF648, ZP1

Column: Table_6.xlsx-LIHC-gene
Caption: Click here for additional data file
Genes (208): AADACL3, ACTN2, ADCY8, ADGRF1, ADIPOQ, AFP, AGR2, ALDH3A1, ALX1, ANGPTL7, ANKFN1, AQP6, ARMC3, ART5, ASB11, BAGE5, BIRC5, BMP10, BRDT, BRINP3, C1QTNF3, CACNA1I, CBLN4, CCNE1, CDC20, CDH10, CDH12, CDH18, CDH22, CFAP107, CHGA, CHP2, CHST5, CKMT1B, CLCA1, CLEC1B, CLEC2L, CLIC3, CLPS, CLPSL1, CLPSL2, COL22A1, COL2A1, CPA1, CPA2, CST8, CT45A1, CT45A10, CT55, CT83, CTNNA2, CXCL17, CXCL5, CYP19A1, CYP1A1, CYP1A2, CYP3A4, DCAF12L1, DDN, DEFA5, DLK1, DMBT1, DMC1, DUSP9, EDDM3A, EFHC2, ERVV-1, ERVV-2, EZHIP, FABP6, FAM9A, FGF4, FOXG1, GABRA2, GADL1, GFY, GJA10, GPR119, GPR50, GRIA2, GRIK2, GRPR, HAVCR1, HBE1, HEPACAM, HMGA2, HMX2, HOXA11, HOXB13, HOXD11, HTR2B, HTR2C, IL31, INS-IGF2, KBTBD12, KHDC1L, KIRREL2, KLK4, KRTAP19-1, KRTAP19-5, KRTAP20-2, KRTAP20-4, LCN15, LGALS14, LHX8, LIN28A, LIN28B, LUZP2, LUZP4, MAGEA10, MAGEA11, MAGEA4, MAGEA8, MAGEA9, MAGEB2, MCM10, MEP1A, MROH2A, MT1B, MTNR1B, MUCL3, MYBL2, NAA11, NAALADL1, NDST4, NELL1, NKX2-5, NR0B1, NTS, OR51B4, OR7C1, P2RX2, PAGE4, PASD1, PEBP4, PITX2, PLAC1, PLEKHS1, PNCK, POPDC3, POU2AF2, PPP1R3A, PROKR1, PRSS1, PRSS21, PTF1A, RAD54L, RANBP3L, RASGRF1, RBPJL, REG3A, RGSL1, RHOXF2, RIBC2, RIPPLY2, RIPPLY3, RLN3, RPL10L, RSPO2, SAGE1, SEMA3E, SH3GL3, SI, SKA1, SLC14A2, SLC22A12, SLC30A2, SLC6A14, SLC6A15, SLC6A2, SLC7A10, SLITRK1, SMC1B, SMR3A, SPARCL1, SPINK4, SPMIP9, SST, TACR3, TBX4, TCEAL5, TCF24, TDRD5, TERB2, TEX15, TFF2, TKTL1, TMEM179, TMEM207, TMEM252, TMPRSS15, TRARG1, TUBA3C, TUBAL3, TWIST2, UBE2C, VCX, VCX2, VCX3A, VCX3B, VGLL2, ZNF280A, ZNF385D, ZNF556, ZNF560, ZNF695, ZNF729, ZNF735

Column: Table_6.xlsx-LUAD-gene
Caption: Click here for additional data file
Genes (275): A2ML1, ABCC2, ACTL9, ADRA1A, AFP, AKR1B10, AKR1C4, ALX1, APOF, ASCL1, AZU1, BEST3, C16orf89, CA10, CACNA2D2, CALB1, CALCB, CALML3, CALML5, CARD18, CASP14, CASR, CAV3, CD207, CD300LG, CDH12, CDH18, CDH7, CDH9, CEACAM8, CGA, CGB2, CHIA, CHRNA9, CLEC2L, CLGN, CLVS2, CNMD, CNTNAP4, COL2A1, CPLX2, CRABP1, CSAG1, CST5, CT45A1, CT45A10, CTAG2, CTCFL, CTSV, CYP4B1, CYP4F3, DCAF4L2, DDX53, DEFA5, DLX2, DPPA2, DPPA5, DPYSL5, DSG3, EDN3, ELANE, ESX1, EVX2, F11, F2, FAM133A, FAM25A, FGF21, FGF4, FGF5, FOXD1, FOXG1, FSD1, FSTL5, FTHL17, G6PC1, GABRQ, GAGE1, GAGE2A, GAL, GALR1, GAST, GBX2, GFY, GIP, GKN2, GLDC, GLYATL3, GNG4, GPR26, GTSF1, H1-1, H2AC12, H3C2, H3C3, H4C13, H4C6, HAND1, HBE1, HBQ1, HEPACAM2, HHATL, HMGB4, HMGCS2, HMX2, HOXA11, HOXA13, HOXB9, HOXD11, HOXD12, HOXD13, HP, HSD17B6, IGF2BP1, IGFBP1, INSL4, INSL6, INSM1, IRX4, KCNH5, KCNJ18, KCTD4, KHDC1L, KIF1A, KLK12, KLK14, KLK2, KLK3, KLK6, KLK9, KNG1, LBP, LCN15, LGALS14, LHX1, LHX2, LHX8, LIN28A, LIN28B, LINGO2, LRRTM3, LYZL2, MAGEA1, MAGEA10, MAGEA11, MAGEA12, MAGEA2B, MAGEA3, MAGEA4, MAGEA6, MAGEA9, MAGEB1, MAGEB2, MAGEC1, MAGEC2, MDGA2, MEGF11, MRGPRX3, MS4A15, MUCL3, MYCN, MYH6, MYO18B, MYOD1, NBPF4, NBPF6, NDST4, NEUROD1, NEUROD4, NKAIN2, NKX2-3, NKX2-5, NLRP11, NLRP13, NLRP5, NPPB, NT5C1A, NTS, NWD2, OLIG3, OR1F1, OR56A3, OTOG, OTX2, PAGE1, PAGE2, PAGE2B, PAGE4, PAGE5, PAH, PAQR9, PCSK1, PCSK2, PEBP4, PGC, PHOX2A, PI3, PLA2G1B, POPDC3, PRAP1, PRDM9, PRSS3, PSG1, PSG11, PSG3, PSG4, PTF1A, RAB3B, REG1A, REG4, RHCG, RIPPLY2, RSPO3, RTL1, RXFP2, S100A7, SAGE1, SALL3, SCG3, SCGB1A1, SCGB3A1, SCGB3A2, SEC14L3, SELENOV, SERPINB12, SERPIND1, SH2D5, SHISA9, SKOR2, SLC10A2, SLC1A6, SLC30A10, SLC6A15, SLC6A18, SLITRK1, SOHLH1, SOX1, SP9, SPAG11A, SPAG11B, SPANXB1, SPANXC, SPANXD, SPDYC, SPX, SST, SSX1, STXBP5L, SUSD2, TAC1, TAC3, TBR1, TEX15, TF, TGIF2LX, TLX3, TM4SF20, TPH2, TPTE, TUBA3C, UGT1A3, UGT1A7, UGT3A1, UMOD, UPK1B, VAX1, VGLL2, WFDC5, WIF1, WNT16, ZIC1, ZIC4, ZMAT4, ZNF695, ZNF729

Column: Table_6.xlsx-LUSC-gene
Caption: Click here for additional data file
Genes (26): AGTR2, APOC3, C4orf17, CASP14, CHIA, CLEC2A, CNTN6, CPLX2, DEFA5, EREG, FEZF2, FGB, FGFBP2, FGG, FOLR3, GPHB5, MMP13, NAA11, NOBOX, NR0B2, PSG3, SCGB2A2, SKOR2, SLC38A11, SPANXB1, ST8SIA3

Column: Table_6.xlsx-PRAD-gene
Caption: Click here for additional data file
Genes (21): COX7B2, CSAG1, DEFA5, DEFA6, DHRS2, FGB, FOXG1, GC, HAND1, LIPF, MAGEA12, MAGEA6, MT4, NETO1, OR8G5, SPINK1, TM4SF20, TPTE, UBE2C, UTS2B, XIRP2

Column: Table_6.xlsx-STAD-gene
Caption: Click here for additional data file
Genes (231): ABCA8, ACTG2, ACTN2, ACTRT2, ADAM33, ADCYAP1, ADGRB3, ADH1B, ADIPOQ, ADRB3, AFP, AGTR2, AHSG, AKAP6, ANGPTL1, ANGPTL7, ANK2, ANXA8, AOC3, APOA2, ASB2, ASB5, ATP1A2, BAGE5, BARX1, BCHE, BMP3, BOC, C1QTNF7, C7, C8orf88, CADM3, CARTPT, CASQ1, CASQ2, CCNE1, CDO1, CHIA, CHRDL1, CHRDL2, CHRM2, CHRNA3, CLCA2, CLCA4, CMA1, CNKSR2, CNN1, CNTN1, COL2A1, COX7B2, CPA1, CPED1, CPXM2, CRCT1, CRYAB, CT45A1, CTNNA3, CTRB1, CTRB2, CYP3A4, DACT3, DCLK1, DCX, DES, DPP6, ECRG4, EPHA7, FABP4, FAT3, FCER1A, FGB, FGF10, FGG, FHL1, FILIP1, FLNC, FOXP2, FOXR2, FRRS1L, GCG, GDF10, GNAO1, GPM6A, GPR50, GPR87, GREM2, GRIK3, GRPR, HAND2, HOXD11, HSPB3, HSPB6, HSPB7, HSPB8, IGFN1, IL36A, IVL, JPH2, KCNA1, KCNA5, KCNB1, KCNK2, KCNK3, KCNMA1, KCNMB1, KCTD8, KERA, KIAA0408, KLK5, KRT4, KRTAP1-4, KRTAP3-1, LCE3E, LDB3, LIN28B, LMO1, LMOD1, LY6G6D, MAB21L2, MAGEA11, MAGEA4, MAGEA9B, MAGEB2, MAMDC2, MEOX2, METTL24, MGP, MLNR, MORN5, MRGPRF, MYH11, MYL9, MYLK, MYOC, MYOCD, NAA11, NEGR1, NGB, NGFR, NRXN3, NTS, NXPH3, OGN, OMD, PAGE5, PASD1, PCDH10, PCDH9, PDZD4, PDZRN4, PENK, PGA4, PGA5, PGM5, PGR, PHOX2B, PI16, PIRT, PLIN4, PLN, PLP1, PMP2, PNLIP, POPDC2, PPP1R12B, PRELP, PRIMA1, PRUNE2, PSD, PTCHD1, PYGM, RBFOX3, RBPMS2, RGMA, RHOXF2, RNF150, RTL3, SCG2, SCN7A, SCRG1, SERTM1, SFRP1, SGCA, SHISA3, SHISAL1, SLC18A3, SLC2A4, SLC5A7, SLITRK3, SMPX, SMYD1, SNAP25, SORBS1, SORCS1, SP9, SPARCL1, SPEG, SPRR2B, SSX1, STMN2, STUM, SYNC, SYNM, SYNPO2, TAC1, TACR2, TAFA4, TAGLN, TCEAL2, TCEAL6, TENM2, THBS4, TMEM100, TMEM252, TMEM35A, TMOD1, TMPRSS11B, TMPRSS11D, TNS1, TPM2, TRARG1, TRIM71, VCX2, VCX3A, VIP, XAGE1A, XAGE1B, XAGE5, ZBTB16, ZFP42, ZIC1

Column: Table_6.xlsx-THCA-gene
Caption: Click here for additional data file
Genes (118): ADAM12, AICDA, AIM2, ALPK2, AMPD1, BLK, C1QL2, CARTPT, CCL19, CCN4, CD19, CD79A, CHAT, CLEC4C, COL10A1, COL11A1, COL1A1, COL9A3, CR2, CRCT1, CSRP3, CST1, CXCL10, CXCL11, CXCL13, CXCL9, CXCR5, DAZL, DCC, DRP2, EPYC, FBP2, FCAMR, FCER2, FCRL1, FCRL2, FCRL3, FCRL4, FCRL5, FCRLA, FDCSP, GMNC, GREM1, IFNG, IGFL3, IGLL1, IGLL5, IL21, IL26, IL37, JCHAIN, KERA, KRT75, KRT85, LAX1, LRRC15, MMP13, MMP7, MS4A1, MYF6, MYH1, MYH2, MYL1, MZB1, NIBAN3, NPHS1, NPY, NRAP, NTMT2, NXPE4, P2RX2, P2RX5, P2RY10, PAEP, PAX5, PITX2, PLA2G2D, PLEKHG7, PLPPR5, PNOC, POU2AF1, PPY, RAG2, RGS13, ROS1, RTP5, SAA1, SAA2, SAA2-SAA4, SAA4, SEMG1, SERPINA9, SERPINB11, SFTPA1, SLAMF7, SLC5A7, SLC6A14, SMR3B, SORCS3, SPIB, SPIC, SPRR1B, SPRR2D, STAP1, TBR1, TCL1A, TERT, TIFAB, TNFRSF13B, TNFRSF13C, TNFRSF17, TNFRSF9, TRAT1, TTC24, UBD, VTCN1, WT1, ZBP1

Column: Table_1.xlsx-Table_S1-1-Unnamed_1; Table_1.xlsx-Table_S1-1-Unnamed_3
Caption: Click here for additional data file
Genes (70): ALKBH2, ALKBH3, APEX1, APEX2, BARD1, BLM, BRCA1, BRCA2, BRIP1, CUL5, EME1, ERCC1, ERCC2, ERCC4, ERCC5, ERCC6, EXO1, FANCA, FANCB, FANCC, FANCD2, FANCI, FANCL, FANCM, FEN1, GEN1, LIG4, MGMT, MLH1, MLH3, MRE11, MSH2, MSH3, MSH6, MUS81, NBN, NHEJ1, PALB2, PARP1, PMS1, PMS2, POLB, POLE, POLE3, POLL, POLM, POLN, POLQ, PRKDC, RAD50, RAD51, RAD52, RBBP8, REV1, REV3L, SHPRH, SLX1A, TDG, TDP1, TOP3A, TP53BP1, UBE2T, UNG, XPA, XPC, XRCC2, XRCC3, XRCC4, XRCC5, XRCC6

Column: Table_1.xlsx-Table_S1-1-Unnamed_5
Caption: Click here for additional data file
Genes (13): ERCC2, ERCC5, FANCI, PALB2, RAD51, RBBP8, REV1, SHPRH, SLX1A, UBE2T, XRCC2, XRCC5, XRCC6

Column: Table_1.xlsx-Table_S1-1-Unnamed_8; Table_1.xlsx-Table_S1-1-Unnamed_10
Caption: Click here for additional data file
Genes (71): ALKBH2, ALKBH3, APEX1, APEX2, BARD1, BLM, BRCA1, BRCA2, BRIP1, CUL5, EME1, ERCC1, ERCC2, ERCC4, ERCC5, ERCC6, EXO1, FANCA, FANCB, FANCC, FANCD2, FANCI, FANCL, FANCM, FEN1, GEN1, LIG4, MGMT, MLH1, MLH3, MRE11, MSH2, MSH3, MSH6, MUS81, NBN, NHEJ1, PALB2, PARP1, PMS1, PMS2, POLB, POLE, POLE3, POLL, POLM, POLN, POLQ, PRKDC, RAD50, RAD51, RAD52, RBBP8, REV1, REV3L, SEM1, SHPRH, SLX1A, TDG, TDP1, TOP3A, TP53BP1, UBE2T, UNG, XPA, XPC, XRCC2, XRCC3, XRCC4, XRCC5, XRCC6

Column: Table_1.xlsx-Table_S1-2-TABLE_S1-2_The_tumor-related_core_DDR_gene_set_used_to_calculate_TR-DDR_score
Caption: Click here for additional data file
Genes (20): BARD1, BLM, BRCA1, BRCA2, BRIP1, DLX5, EME1, EXO1, FANCA, FANCB, FANCD2, FANCI, FEN1, GEN1, POLQ, PRKDC, RAD51, UBE2T, XRCC2, XRCC3

Column: Table_3.xlsx-BRCA-Unnamed_1; Table_3.xlsx-COAD-DDRgene; Table_3.xlsx-HNSC-DDRgene; Table_3.xlsx-KIRC-DDRgene; Table_3.xlsx-KIRP-DDRgene; and 6 more
Caption: Click here for additional data file
Genes (71): ALKBH2, ALKBH3, APEX1, APEX2, BARD1, BLM, BRCA1, BRCA2, BRIP1, CUL5, DLX5, EME1, ERCC1, ERCC2, ERCC4, ERCC5, ERCC6, EXO1, FANCA, FANCB, FANCC, FANCD2, FANCI, FANCL, FANCM, FEN1, GEN1, LIG4, MGMT, MLH1, MLH3, MRE11, MSH2, MSH3, MSH6, MUS81, NBN, NHEJ1, PALB2, PARP1, PMS1, PMS2, POLB, POLE, POLE3, POLL, POLM, POLN, POLQ, PRKDC, RAD50, RAD51, RAD52, RBBP8, REV1, REV3L, SHPRH, SLX1A, TDG, TDP1, TOP3A, TP53BP1, UBE2T, UNG, XPA, XPC, XRCC2, XRCC3, XRCC4, XRCC5, XRCC6

Column: Table_7.xlsx-Table_S7-TABLE_S7_Core_DEGs_between_TR-DDR_score_high-_and_low-group_tumors_overlapping_in_more_than_3_cancers; Table_7.xlsx-Table_S7-Unnamed_1
Caption: Click here for additional data file
Genes (71): ADIPOQ, AFP, CARTPT, CASP14, CCNE1, CHAT, CHIA, COL2A1, COX7B2, CPLX2, CRABP1, CSAG1, CT45A1, CT45A10, CXCL13, DEFA5, ERVV-2, FABP4, FCRL4, FDCSP, FOXG1, GAGE1, HOXD11, IGF2BP3, IL22RA2, KRT78, LBP, LCN15, LHX8, LIN28A, LIN28B, MAGEA10, MAGEA11, MAGEA12, MAGEA3, MAGEA4, MAGEA6, MAGEA9B, MAGEB2, MAGEC1, MAGEC2, MYBL2, NAA11, NKX2-5, PAEP, PAGE1, PAGE2, PAGE5, PASD1, PEBP4, PI3, PRSS3, RTL1, SLC6A14, SLC6A15, SMC1B, SP9, SST, SSX1, TERT, TEX15, TLX3, TPTE, TRARG1, UBE2C, UGT1A10, VAX1, ZIC1, ZIC5, ZNF280A, ZNF695
